Gene lists read by software from the paper's tables and supplementary files (Rummagene). Names were converted to human gene symbols, whatever the organism studied; row order is not kept.

Genes (7): IRF1, IRF2, IRF8, POU2F3, RUNX1, RUNX2, SPI1
Column: NIHMS2073889-supplement-1.pdf-25-Unnamed_16

Genes (14): ARID1A, ASCL1, CD38, DCLK1, GFI1B, IRF4, NEUROD1, PBRM1, POU2AF1, POU2AF2, POU2F3, SDC1, SMARCA4, SMARCD1
Column: NIHMS2073889-supplement-1.pdf-32-Antigen

Genes (29): ACTL6A, ACTL6B, ARID1A, ARID1B, ARID2, BCL11A, BCL11B, BCL7A, BCL7B, BCL7C, BICRA, BICRAL, BRD9, DPF2, DPF3, HDAC9, PBRM1, PHF10, PRC1, SMARCA2, SMARCA4, SMARCB1, SMARCC1, SMARCC2, SMARCD1, SMARCD2, SMARCD3, SMARCE1, SS18
Column: NIHMS2073889-supplement-2.xlsx-RIME_analysis_TABLE-Epigenetic_complex_in_RIME_analysis

Genes (19): CBX2, CBX4, CBX6, CBX7, CBX8, CHD1, L3MBTL3, L3MBTL4, PHC1, PHC2, PHC3, PRC1, RING1, RNF215, SCMH1, SCML1, SCML2, SCML4, SFMBT1
Column: NIHMS2073889-supplement-2.xlsx-RIME_analysis_TABLE-Unnamed_1

Genes (18): HDAC1, HDAC10, HDAC11, HDAC2, HDAC3, HDAC4, HDAC5, HDAC6, HDAC7, HDAC8, HDAC9, SIRT1, SIRT2, SIRT3, SIRT4, SIRT5, SIRT6, SIRT7
Column: NIHMS2073889-supplement-2.xlsx-RIME_analysis_TABLE-Unnamed_3

Paper: PMC12147762
